Paper: PMC4021292
Source: Rummagene, which extracts columns of genes from supplementary tables. Genes are given as human symbols even where the study used another organism, and not in the table's order.

Column: 1471-2148-14-72-S2.docx-0-Locus; 1471-2148-14-72.pdf-10-Locus
Caption: (Galagoides thomasi and Galagoides demidoff, and Galagoides cocos and Galagoides zanzibaricus) in both datasets (**2**)  Additional file 2Individual-locus Bayesian support for all the nodes strongly supported in the concatenated Bayesian analyses for the dataset 27LOCI (Table S2a) and 19LOCI (Table S2b)  Click here for file
Genes (25): FBN1 GHR POLA1 AXIN1 BCOR DCTN2 AMER1 CHRNA1 LUC7L ATXN7 ZIC3 ERC2 APP RAG2 KDM5C AFF2 ADORA3 ABCA1 SIM1 PNOC DACH1 KCNMA1 RPGRIP1 DENND5A SGMS1

Column: 1471-2148-14-72-S2.docx-1-Locus
Genes (16): POLA1 KCNMA1 SGMS1 DENND5A SIM1 FBN1 BCOR RAG2 AMER1 RPGRIP1 DCTN2 LUC7L CHRNA1 AXIN1 AFF2 DACH1
